Paper: PMC9533023
Gene lists read by software from the paper's tables and supplementary files (Rummagene). Names were converted to human gene symbols, whatever the organism studied; row order is not kept.

Column: Table1.docx-0-DEG
Caption: Click here for additional data file
Genes (141): ACOD1, ADAM8, ALCAM, ALDH1A1, AMBP, ANKRD1, ANO1, ANPEP, ANXA13, ANXA4, ATF3, ATP1B1, ATP6V0D2, BCHE, BICC1, BLNK, C3, C3AR1, C6, CAPN6, CCL3, CCL4, CCR2, CD163, CD24, CD63, CDH1, CDH6, CFI, CFTR, CHST2, CLDN3, CLDN4, CLDN7, CLEC4D, CLEC7A, CLMN, CLU, CNTFR, COL1A1, COL1A2, COL3A1, CP, CRP, CX3CR1, CXADR, CXCL13, CXCL14, CXCL2, DCDC2, DDR1, DPT, DSG2, DSP, DUSP4, EDNRB, EHF, EMP1, EPCAM, FAM20C, FN1, GADD45B, GC, GLIPR1, GPNMB, GPT2, HNF1B, HPGDS, IL1R2, IL1RN, IL7R, ITGAX, ITIH2, JCHAIN, KCNE3, KCNN4, KRT18, KRT19, KRT23, KRT8, LAMC3, LGALS3, LPL, LSR, LTB, LUM, LURAP1L, LY96, MAL2, MME, MMP12, MMP13, MMP7, MS4A7, MUC1, MYO1B, MYOF, OLFML3, OSBPL3, PAH, PALMD, PAMR1, PCBD1, PDZK1IP1, PKHD1, PLET1, PLXDC2, PLXNB1, PROM1, PTAFR, PTGS2, PTPRF, RAB7B, RASGRF2, RETREG1, RGS1, RGS5, RNF128, SCARA3, SERINC2, SFTPD, SLAMF7, SLAMF9, SLC38A4, SLC39A4, SLC44A3, SLC5A1, SLC7A2, SORBS2, SOX9, SPINT1, SPP1, ST14, STAP1, THBS1, TIMD4, TM4SF4, TMEM45A, TREM2, TSPAN8, TSTD1

Column: fcell-10-946566.nxml--Hub_genes
Caption: of the cytoHubba plugin. The detailed information on these 15 genes was listed in **Table 3**  15 hub genes identified by five algorithms of cytoHubbaCCL4FN1CCR2EPCAMCDH1CXCL2CCL3KRT19SPP1KRT18C3CX3CR1KRT8ITGAXCLDN3
Genes (15): C3, CCL3, CCL4, CCR2, CDH1, CLDN3, CX3CR1, CXCL2, EPCAM, FN1, ITGAX, KRT18, KRT19, KRT8, SPP1
